Paper: PMC4391334
Gene lists read by software from the paper's tables and supplementary files (Rummagene). Names were converted to human gene symbols, whatever the organism studied; row order is not kept.

Column: 13148_2014_91_MOESM1_ESM.xlsx-Passed_HW-UCSC_REFGENE_NAME
Caption: the methylation signal in response to cytosine polymorphisms in heavily methylated (approximately 95 to **1**)  Additional file 1: Table S1: A listing of 1069 Genetically Informative Methylation Probes. (XLSX 2 MB)
Genes (368): PRKCE, HLA-DPB1, KCNS3, PRKCA, TMTC1, KATNIP, SLC9D1, SH3PXD2A, CNTNAP2, GABRP, CEP72, CFAP126, TRAPPC12, ATXN7L1, EXD3, GRIK4, MTARC2, ACP4, SEC23A, CAPZB, CLEC16A, CIMAP1C, LGALS7, ROPN1L, WDR27, TAFA5, CNTN4, GIPC2, NOTCH4, PADI2, A2ML1, DCLK1, TEFM, MYO16, AIRIM, NTN4, C12orf76, DNAH17, FBXL14, KRT82, ARHGEF12, PCSK4, SERGEF, SLC9A3, ESYT2, ARHGAP18, DUSP3, CAVIN1, TMEM40, NPR1, RFTN1, FAM20C, AOAH, WWTR1, CCDC40, CD80, PATJ, C2orf69, OR5H15, SIDT1, ABHD8, SOS1, ZCCHC7, PLEKHG4B, CASR, ZNF117, CAPN15, GSTA2, JAKMIP3, PPFIA1, SERPINB9, CYP2U1, AHSP, AAK1, MTUS2, ITGB2, GALNT9, GPIHBP1, WRAP73, ASAP1, LTBP2, PRM1, MIF4GD, SYT17, OR8A1, TSNARE1, TRIML2, ATCAY, KRTAP5-7, CLMB, KCNV2, COQ3, FBXL2, HLA-DRB1, CPNE8, SSMEM1, BAZ2B, SMIM21, TGFB3, UBD, ARHGEF17, HHLA1, TSPAN15, TK1, CCDC3, SNTN, CATIP, CTU1, B4GALNT3, DIPK1C, OTUB2, C1orf159, SYT8, MRGPRX2, CASD1, GNG7, MICA, WTIP, ARHGEF10, HADHA, MAST2, NPSR1, ZNF443, IFRD1, LRIT2, SMAD3, TLE4, ZZEF1, FBRSL1, DOCK5, GLT1D1, ADAMTSL1, MGMT, D2HGDH, TGFBI, HEXD, TNS4, CDC42BPB, DYNC2I1, SPATA1, DCUN1D2, CP, NCMAP, AGBL1, SEMA6B, PSD, ACYP2, IL20RB, MORN1, DIPK1B, DEGS2, TRPS1, PAQR4, HLA-DQA2, CMTM8, FOLR3, ACTR3, VWDE, KCNJ5, OVGP1, LRRK1, TLR6, ATP8B3, CNTNAP5, APOA1, SEMA5B, FHAD1, CLPTM1, SNRNP40, PARVA, VSX2, SDK1, KHDC1, THUMPD1, B4GALT6, ZNF862, GALNT2, SETD4, KRTAP21-1, ZNF407, RECQL4, MRTO4, GPR83, KRT38, MACO1, NXN, SMC1B, ACBD7, MAB21L4, SFXN1, NPHP4, ADGRD1, FSTL1, CLMP, PTGFRN, DTD2, TBCD, FHOD3, GALNT10, HLA-DQA1, DEFB128, SLC7A1, MAN1B1, RPS6KA2, L3MBTL4, CCDC154, TMEM87B, SFTA2, PDHA2, FMN2, TUBAL3, C6orf89, CAV1, DNAJB6, HDLBP, TGFBR3, LSM1, CARS2, ZCCHC14, TOM1L1, PCNX1, URAD, FCGBP, FASN, GABRB1, INTS1, CPLX4, UPF1, ZBTB46, ELSPBP1, OCA2, ITGA11, STMN2, PAPLN, C4orf50, OR10K1, OR52M1, HLA-DPA1, NTPCR, PPP1R16B, CST9L, EPAS1, STT3A, AGAP3, WDR36, DSCAM, TTLL3, FOXK1, SMYD3, PYROXD2, CIMIP5, DBH, HK2, COBL, SPSB4, PLPP4, PSORS1C1, B3GNT7, OR2V2, TTLL8, RFLNA, HLA-C, NPL, CPQ, MYT1, TMC3, GUCY2C, UVSSA, MAML3, FRMD4A, GPR37, NOTCH1, ADAMTS17, DYNLL1, SYNE3, TOP1MT, NTM, RETREG1, AP2A2, THSD7A, SRBD1, OR14C36, SLC37A1, SCHIP1, SLC44A4, SCFD2, PTGER1, RRP1B, EPS8L1, ZNF573, RAB11B, FBXO27, CEP112, STK25, NID2, SERPINA5, KIF26A, RAB36, GNA15, ADAMTS2, NINJ2, CDH4, TP53INP2, PTPN14, TEKT5, STK10, RASA3, HLA-G, C1QTNF12, KIAA0753, SHISA2, EPHX1, CPO, TCF7L1, DNAAF5, GRK5, TMEM9, USP7, TMEM132B, FAM114A2, NRG1, FMO4, SYCE3, HLA-DOB, ZFYVE28, BMP6, FAM234A, PDHB, OR52B4, ARHGAP22, PNLIPRP2, ANO10, XRCC2, NDUFA10, HLA-DRB5, FARS2, PYROXD1, LCE2D, GPR158, MKLN1, ACTN3, BLOC1S5, NAV2, ADAMTSL2, OR2W3, DCC, RAX2, COL26A1, SNTG2, GXYLT2, HSPG2, ADGRL3, MAN2B1, ATF6, LHFPL2, CNKSR3, MUC21, KIAA1217, MYO10, HERC2, EIF3E, TRPC1, MYO1D, FOXK2, KCTD16, THSD4, KANK3, EXOC3L2
